Paper: PMC10840487
Source: Rummagene, which extracts columns of genes from supplementary tables. Genes are given as human symbols even where the study used another organism, and not in the table's order.

Column: jmb-34-1-56-supple.pdf-0-Unnamed_0
Genes (6): ACKR2, CENPX, DIO2, DIO3, MAB21L3, UBA7
